Paper: PMC4893677
Source: Rummagene, which extracts columns of genes from supplementary tables. Genes are given as human symbols even where the study used another organism, and not in the table's order.

Column: srep27256.nxml--Unnamed_0
Caption: was calculated using GAPDH as an internal control. The primers used are listed in **Table 1**  The primers used for quantitative RT-PCR’GAPDHPRDM14PRDM1SOX17THBSOTX2RAB15MTL5LSM2MMP2SMOSTELLADAZLVASASTRA8GSG2TNP2PRM2OCT446SOX246C-MYC46pMXs-Oct420
Genes (18): LSM2, MMP2, TESMIN, DDX4, PRDM1, GAPDH, SMO, RAB15, DAZL, PRM2, THBS1, OTX2, SOX17, DPPA3, TNP2, STRA8, PRDM14, HASPIN
